Paper: PMC11373548
Source: Rummagene, which extracts columns of genes from supplementary tables. Genes are given as human symbols even where the study used another organism, and not in the table's order.

Column: ijmsv21p2215.nxml-Table_1-Gene
Genes (8): BRAF, ACACA, DIABLO, PEA15, CDKN1A, ERRFI1, ACTB, RPS6KB1
